Paper: PMC5437603
Gene lists read by software from the paper's tables and supplementary files (Rummagene). Names were converted to human gene symbols, whatever the organism studied; row order is not kept.

Column: 12882_2017_582_MOESM1_ESM.docx-0-Gene_symbol; 12882_2017_582_MOESM1_ESM.docx-1-
Caption: a salt-out extraction procedure. The characteristics of analyzed polymorphisms are described in Additional file **1**  Supplementary material for polymorphisms of T helper cell cytokine-associated genes in respect to survival of hemodialysis patients – a prospective observational study. Description of data: Supplementary material contains characteristics, conditions for the identification and genotype distribution of the analyzed polymorphisms; characteristics of patients bearing different polymorphic variants of tested genes; cardiovascular, infection-related, and neoplasm-related mortality evaluated by the Kaplan-Meier analysis in respect of T helper cell cytokine genes; and haplotype and epistatic gene-gene interaction analyses. (DOCX 56 kb)
Genes (7): CCL2 IFNL3 IL12A IL12B IL13 IL18 IL4R
